Paper: PMC10958133
Source: Rummagene, which extracts columns of genes from supplementary tables. Genes are given as human symbols even where the study used another organism, and not in the table's order.

Column: cs-138-cs20230513.nxml-Table_1-Protein
Genes (23): C2, C3, C4A, C5, C6, C7, C9, CD59, CFB, CFD, CFH, CFI, CLU, CR1, CR1L, CR2, CSMD1, FCN1, FCN3, MASP1, MASP2, MBL2, VTN
